Paper: PMC12824693
Source: Rummagene, which extracts columns of genes from supplementary tables. Genes are given as human symbols even where the study used another organism, and not in the table's order.

Column: main.nxml-Table_2-Gene
Genes (9): IL10RA IL11RA IL12RB1 IL27RA IL7R PDGFRA PDGFRB PIAS4 SOCS4

Column: main.nxml-Table_2-Cytokines
Genes (5): IFNA1 IL10 IL11 IL27 IL7
